Paper: PMC9854228
Gene lists read by software from the paper's tables and supplementary files (Rummagene). Names were converted to human gene symbols, whatever the organism studied; row order is not kept.

Column: 12859_2022_5046_MOESM6_ESM.xlsx-Supplementary_Table_02-Gene_annotation_for_gene_in_188_candidate_windows_of_the_1KGP_dataset_only_showing_mapped_IDs
Caption: Additional file **6**  Additional file 6: Supplementary Tables 1 - 21
Genes (197): CFHR3, OR2T10, PCDHB7, PTPRD, TRIM51G, DUSP22, PCDHB10, PTPRA, HSD17B12, HLA-DQB2, OR51A2, ATP6V1E1, PLAAT5, ACSL5, OR4M2B, GDAP1, ACOT4, PSG7, CCN5, PSG6, CACNA1B, PCDHB9, PCDHB12, PCDHB11, IRF4, MFAP2, NDUFA10, RPS6KA2, FAM184A, PCDHB15, TPPP, ALKBH3, PSG1, PMFBP1, FRAS1, SLC2A3, DHX38, MYOM2, DEFB131A, CLBA1, BORCS5, GSTM3, MNS1, GOLGA8B, OR6B3, CFHR4, ACOT2, GLIS3, STPG2, HLA-A, FAM234A, TAF11L12, RPH3AL, OR51A4, WT1, TMEM43, HP, DHRS4, OR2V2, OR4N4, GOLGA8A, GPHB5, CFAP107, ACOT1, PDXDC1, PDLIM3, RPN1, TBC1D22A, ERBB4, CFAP96, RRN3, DUSP16, APOBEC3A, TRIM41, MRGPRX1, ZDHHC11B, SGCD, BRD9, PSG8, KIR2DL4, GNRH2, PDE11A, TRIM7, PCDHB14, CDCA4, LRRC7, MUC4, LUC7L, NTAN1, CFHR1, GSTA5, OR2T27, MBP, KIR3DL2, TMIGD3, NEUROG3, CKAP2, PSG4, CABIN1, UBOX5, OR6B2, CEP72, KANSL1, CTNNA3, PCDHB8, PRAMEF12, TIMM22, PSG5, CD200R1L, PVALB, NUTM2B, PAK5, ACOT6, C11orf96, PDZRN4, IFT27, CDH7, CAP2, DHRS4L2, GSTA2, KIR3DL1, DMGDH, AHNAK2, LILRA5, PCDHB6, HBZ, OR14I1, METTL9, PSG11, OR51G2, PRIM2, RAP1A, AVP, BCL2L13, MAPT, HLA-C, OR4N2, OR2T35, HBM, GSTM5, TECTB, PCDHB13, HTR5A, GSTM4, MMP26, ADA, OTOP1, GSTM1, CECR2, HLA-DRB5, RHOJ, OR51A7, PSG2, OXT, FBP1, PRAMEF1, FOXB2, SLC25A18, HEATR4, SLC22A9, ZDHHC11, CHCHD4, H3Y1, HLA-DQA1, CROCC, CCDC110, EFCAB12, TAF11L14, IQSEC3, SPATA31A6, GLDC, KCNH7, HBQ1, MUC20, LAIR1, LUZP2, OR4K2, KIR2DL3, HPR, APOBEC3B, SLC22A10, HOPX, HLA-DQA2, ARSB, EGLN3, MRPS26, KIR2DL1, GSTM2, SYNM, ABR, FBP2, TXNL4B, LILRA4, NXN, GSTA1, ANKRD55, CFHR2

Column: 12859_2022_5046_MOESM6_ESM.xlsx-Supplementary_Table_02-Unnamed_1
Caption: Additional file **6**  Additional file 6: Supplementary Tables 1 - 21
Genes (198): IQSEC3, DMGDH, LUC7L, HEATR4, GSTA5, DHRS4, TXNL4B, GDAP1, AHNAK2, EGLN3, HLA-DRB5, WT1, OR4K2, MUC20, ACSL5, PSG8, PVALB, FAM184A, PSG2, CACNA1B, TRIM41, ACOT2, RAP1A, SLC25A18, PTPRD, OR2T10, OXT, ADA, HPR, OR2V2, PRAMEF12, EFCAB12, PRIM2, PDLIM3, DUSP22, OR51A4, CHCHD4, CECR2, PCDHB13, HSD17B12, FRAS1, ERBB4, OR51A2, HP, BORCS5, HTR5A, HBQ1, ACOT6, TAF11L12, H3Y1, BCL2L13, PRAMEF1, PLAAT5, ZDHHC11, DHRS4L2, HBA2, IRF4, KANSL1, TPPP, GOLGA8B, PCDHB12, HLA-DQB2, SLC2A3, GOLGA8A, SLC22A9, UBOX5, MUC4, PDZRN4, RHOJ, SPATA31A6, MNS1, BRD9, ARSB, PCDHB10, FOXB2, DUSP16, PTPRA, CAP2, HBM, CEP72, OR14I1, ACOT1, OR4N2, PSG5, OR6B2, CD200R1L, HLA-DQA2, NTAN1, APOBEC3A, KIR2DL1, FBP2, FAM234A, CFHR2, DEFB131A, GSTM3, CDH7, GSTM1, CFHR3, PCDHB11, CCDC110, AVP, CCN5, APOBEC3B, GPHB5, TMEM43, ATP6V1E1, OR4M2B, KIR2DL3, ZDHHC11B, TECTB, OR2T35, HOPX, OR51A7, RPH3AL, LILRA5, PSG1, OR6B3, CFHR1, PSG11, OTOP1, PCDHB15, HLA-DQA1, LILRA4, MYOM2, C11orf96, LUZP2, RPN1, MBP, GNRH2, FBP1, TRIM7, GSTM5, TBC1D22A, IFT27, KIR3DL1, OR4N4, GSTA1, SYNM, NXN, TAF11L14, LRRC7, CKAP2, PCDHB7, RRN3, MAPT, GSTM2, CFHR4, CFAP96, KIR2DL4, PCDHB14, PSG7, HLA-C, ALKBH3, PCDHB6, GLIS3, LAIR1, NDUFA10, SLC22A10, PSG4, OR51G2, ABR, CABIN1, HLA-A, PSG6, MRPS26, PCDHB9, GSTM4, CTNNA3, METTL9, CROCC, GSTA2, ANKRD55, MRGPRX1, SGCD, OR2T27, PMFBP1, TIMM22, ACOT4, KIR3DL2, NEUROG3, PDXDC1, KCNH7, MMP26, HBZ, CFAP107, CDCA4, RPS6KA2, MFAP2, PDE11A, CLBA1, GLDC, TMIGD3, TRIM51G, PAK5, PCDHB8, NUTM2B, DHX38, STPG2

Column: 12859_2022_5046_MOESM6_ESM.xlsx-Supplementary_Table_08-Unnamed_1
Caption: Additional file **6**  Additional file 6: Supplementary Tables 1 - 21
Genes (307): KRTAP4-16, TYW3, PADI3, MARCHF1, COL11A2, OR1C1, NFE2L3, CRYGA, APOL3, PDGFD, SPINK5, MFAP2, NTAN1, TNFRSF10D, HLA-DQA1, KLRC1, APOL2, CNKSR3, RHCE, PLEKHB2, LRIT3, TRIM5, TECTB, PAIP1, BTNL8, DUSP22, SLC39A7, TBC1D14, FBP2, C5orf34, PCDH15, TCF19, CELA3B, DENND2A, KRTAP1-4, FGF1, ALPG, CELA3A, HP, GHR, RRH, CABIN1, GSTM2, GSTM4, GRTP1, TMEM50A, WDR59, ALDH3B2, PRB2, KRTAP1-1, ASAH1, LHFPL6, MMP26, ACSL5, APOL4, MRPL54, CCHCR1, NRXN1, ANKRD18A, TUSC3, IQSEC3, ACBD6, RXRB, AUH, OR4C6, PABPC3, H3Y1, ERICH3, RIMS1, FAM240C, MB, OR52E6, CCNG2, KCNIP4, APOL1, NUP50, OR9Q1, NDST4, OR52E4, MUC20, TRIM67, PVALB, TRIM48, RAD52, POU5F1, RAP1GAP2, TRIM51G, SERPINF2, OR52E8, OBI1, SERPINF1, CLEC2L, STRC, PSORS1C2, GTF2H2, OR2T35, MIF, KIAA0930, BCAS1, IL2RA, APBA3, KRTAP2-4, SSBP2, KRTAP1-5, FAM86B2, EPB41L2, BYSL, OTOP1, XPO4, MEI4, WDR81, MACROD2, GNPAT, SIGLEC14, TMEM80, LATS2, PCM1, PRAMEF25, HLA-DQA2, TAF11L14, SPEF2, TLCD2, ARHGAP26, GSTM1, SLC41A2, DHRS4, ACTBL2, ZNF300, ST8SIA1, GPRIN2, PSG6, FBN3, SLC2A11, C2orf80, PSG8, HLA-DQB2, CRYZ, SPACA6, STAU2, ADAMTS1, DLGAP1, CDA, METTL9, ZNF492, PDE4D, PADI4, KLRG2, TNFRSF10C, KRTAP4-7, TAF11L12, CEP72, EPS8L2, FOXB2, DGKB, RAX2, ATP10A, ZNF429, GSTM5, CRYGB, CCDC146, CATSPER2, OR2T10, ZNF354A, CFHR3, SMYD4, RRN3, IFT27, CMAS, DCC, COL26A1, NLGN1, PRAMEF12, DDI1, TNFRSF11B, FSAF1, DNAH6, OR4N4, KLRC3, PRKCB, EIF2S3B, GYPB, KLRC2, RAP1A, SPATA31A6, OVCH2, TMPRSS11B, PSG1, TALDO1, OR51A4, OR4S2, ZNF697, PDXDC1, TBC1D22A, ASTN2, ALPP, SAMD11, FGL2, LAMP1, BTNL3, INSIG1, HNRNPCL4, SYNM, LAMA2, HNRNPA2B1, CFHR2, OR51A7, PMFBP1, MATK, CDC14A, TOMM7, NEK1, OR14A2, TJP3, OR14K1, PSG7, OR4M2B, TMEM267, COLEC10, OR4C11, MKRN1, KRTAP2-2, ZDHHC11B, CAP2, RPS6KA2, WT1, MACO1, CRYGD, MBP, OR51G2, OR5M10, ZNF16, C11orf91, DHRS4L2, AGPS, LRRC7, RNASET2, OR51A2, HLA-A, KRTAP4-11, CFAP107, IRF4, GPC6, KRTAP2-1, CFHR5, HPR, PPM1H, H3-7, OR14I1, NAF1, DEAF1, HLA-DRB5, EVL, NAIP, HLA-C, POTEE, GPR88, TMEM132D, MED20, PRKN, GSTM3, SPINK14, CRYGC, CROCC, KRTAP2-3, OR4P4, GYPA, OR5M11, CHST11, MNS1, DHX38, IMMP2L, OR5M1, KIAA0232, KIAA1549L, CFHR1, CCND3, SIRPD, FAM43B, BRD9, PRAMEF1, EGF, DIS3L2, OR2T27, TXNL4B, MBL2, DMBT1, IL6, APOL6, MYOM2, MUC4, KRTAP4-8, OR6F1, IRGM, ZDHHC11, KRTAP1-3, CD59, ACOT12, KRTAP4-9, TMIGD3, TPPP, MSH3, SLC38A9, FBP1, LHX4, RBM17, SIRPB1, CFHR4

Column: 12859_2022_5046_MOESM6_ESM.xlsx-Supplementary_Table_08-Unnamed_2
Caption: Additional file **6**  Additional file 6: Supplementary Tables 1 - 21
Genes (311): DCC, PSG7, TBC1D22A, EIF2S3B, KRTAP1-5, DMBT1, MYOM2, ZNF492, DHRS4, KIAA0232, FBP1, PLEKHB2, SSBP2, TRIM67, PSG1, STRC, APOL6, FAM43B, ACSL5, LRIT3, KIAA0930, ALDH3B2, RAD52, XPO4, CFHR4, CELA3B, ZDHHC11B, PRB2, UGT2A1, BCAS1, MARCHF1, KRTAP1-1, OR51A2, PSG6, TLCD2, TMEM50A, IQSEC3, TAF11L14, KRTAP1-3, COL26A1, PDGFD, MSH3, HNRNPCL4, SPATA31A6, SPINK14, SIGLEC5, HLA-DQB2, FAM240C, MED20, CAP2, APOL4, SPEF2, PPM1H, OR2T35, CFHR2, IRGM, NUP50, TYW3, KRTAP2-1, RNASET2, CRYGD, GPRIN2, OR14K1, KLRG2, PRAMEF1, FOXB2, MUC4, BRD9, DGKB, EGF, NRXN1, NAF1, DDI1, KRTAP2-3, TECTB, PDE4D, OR4C11, TNFRSF10D, LRRC7, CLEC2L, ZDHHC11, ACTBL2, OR2T10, ST8SIA1, C5orf34, DUSP22, SPACA6, HP, IL6, MBL2, MB, ATP10A, GSTM5, SERPINF2, PMFBP1, EPB41L2, ZNF697, ASTN2, OR4P4, NEK1, OR5M11, TMPRSS11B, HLA-DRB5, ANKRD18A, DHRS4L2, MNS1, ZNF16, INSIG1, MATK, APOL1, RRN3, WT1, TCF19, SMYD4, LHX4, CCND3, WDR81, PABPC3, GSTM1, NFE2L3, COLEC10, OR4C6, SIGLEC14, PRAMEF12, POTEE, KLRC2, ACOT12, MRPL54, MACO1, PRKN, POU5F1, KRTAP2-2, DEAF1, TRIM51G, LAMA2, GYPB, MBP, RAP1A, ACBD6, TBC1D14, WDR59, FBP2, FAM86B2, ASAH1, HPR, KRTAP2-4, OR51A7, MFAP2, LAMP1, CDA, EVL, ALPP, ALPG, OBI1, PADI3, CROCC, MUC20, CMAS, OR52E4, SAMD11, SLC38A9, H3Y1, CKMT1B, ERICH3, SERPINF1, PSG8, OR1C1, CNKSR3, KRTAP4-16, OR2T27, METTL9, PADI4, TMIGD3, CRYGB, DENND2A, TRIM5, SLC2A11, SYNM, CHST11, GYPA, DNAH6, BTNL8, OVCH2, TMEM132D, CFHR1, OR52E6, SLC41A2, CCNG2, FBN3, DIS3L2, SPINK5, ZNF429, NAIP, MMP26, CRYZ, CCHCR1, RXRB, CFHR5, MEI4, KRTAP1-4, OR51A4, GSTM3, GTF2H2, KRTAP4-9, KIAA1549L, SLC39A7, ADAMTS1, TMEM80, CCDC146, KRTAP4-8, CDC14A, OR5M1, CELA3A, DLGAP1, RPS6KA2, OR4S2, KCNIP4, KLRC1, SIRPD, HLA-DQA1, CEP72, PRKCB, LHFPL6, OR14A2, CRYGA, PSORS1C2, NLGN1, OR6F1, MACROD2, STAU2, IRF4, COL11A2, TJP3, C2orf80, OR52E8, FSAF1, OR9Q1, CABIN1, CATSPER2, APOL3, KRTAP4-7, OTOP1, OR5M10, BTNL3, TMEM267, C11orf91, TNFRSF10C, FGF1, RHCE, CRYGC, PCM1, PCDH15, TUSC3, HLA-A, PRAMEF25, IL2RA, PDXDC1, TOMM7, TPPP, TNFRSF11B, GRTP1, TAF11L12, APBA3, ZNF354A, AUH, GNPAT, PAIP1, DHX38, RIMS1, IFT27, MKRN1, HNRNPA2B1, TXNL4B, GPC6, CD59, RRH, RBM17, OR51G2, OR4N4, BYSL, HLA-DQA2, AGPS, NTAN1, RAP1GAP2, GHR, ARHGAP26, IMMP2L, RAX2, TRIM48, ZNF300, EPS8L2, TALDO1, OR14I1, KRTAP4-11, MIF, FGL2, APOL2, LATS2, GSTM4, HLA-C, OR4M2B, NDST4, SIRPB1, KLRC3, CFHR3, CFAP107, GSTM2, GPR88, NOMO2, PVALB, H3-7

Column: 12859_2022_5046_MOESM6_ESM.xlsx-Supplementary_Table_11-Unnamed_2
Caption: Additional file **6**  Additional file 6: Supplementary Tables 1 - 21
Genes (309): HPD, ZNF717, DIAPH3, CRLF3, FAM220A, IGLL5, INPP5A, AHNAK2, LUZP2, TTC34, CSMD3, PCDHA9, MAVS, TECRL, TAF11L11, PRSS1, PRAMEF10, YWHAE, EXT1, NAALADL2, WDSUB1, C16orf46, ATAD5, TRIM49, EIF3B, ZNG1E, UGT2B10, GLYATL1, RPN1, DPP6, BTNL8, CD2AP, CDC42BPA, ORM1, SGCZ, GLRB, AHNAK, LINGO2, FEM1A, SSU72L4, VAV1, PPP1R42, ACOT2, GOLGA8A, CATSPERD, PTPRN2, GRIK2, ZNF705D, ZBTB8A, ATRNL1, RAD51B, MUC17, PCDHA6, MTO1, MTRES1, CDK11B, SSUH2, MDGA2, ARL17A, NAV3, TNFRSF10B, RALYL, ZNF652, BRINP3, RAB11A, ACOT7, PSG11, PSG5, RFPL4A, MACROD2, NUTM2D, CADM2, CCZ1B, GRID2, GPC5, DPYD, ZNF888, TAF11L13, RHEX, FLG, SSU72L5, LONP1, GALNT13, CFAP20DC, PSG1, STPG2, PCDHA4, ENTPD5, CFH, ZNF140, PSG7, SEC11A, DPP10, PSG2, ZBTB20, CELA3B, ZNF705G, RNF111, FSTL5, GNAI1, CNTNAP2, PRAMEF4, HLA-DRB5, TRIM5, NME8, FCGR3A, NLGN1, PRAMEF18, ABCG8, DENND1B, PCDHA1, PRAMEF15, ZNF385B, CYP2D6, CTNNA2, RNF4, CCSER1, ZNF208, DHX32, KIR2DL3, CFAP299, IRAK1BP1, TAS2R14, OR13C5, PCDHA8, HIP1, RBBP8, MOXD1, ARFGEF1, AKNA, RPH3AL, CCZ1, SLC2A14, PLEKHB2, CDK11A, PLEKHA5, ATAD3B, ELP4, RNASE3, TMEM114, PTPRD, CLPSL1, ARRDC5, CROCC, FCGRT, RGS18, CLPTM1L, VPS53, OR4M1, RRP7A, CNTNAP3B, PLCL1, LATS1, OR4N2, PCDHB7, SPATA17, MGAT4C, CFC1, ANKRD36, LOC112267897, SFI1, TSBP1, PTH2R, LRRIQ3, ERBB4, ERGIC2, HSPA6, SLC25A33, NPIPB15, NSUN6, OR52E8, TAF11L12, PCDHA3, COMMD10, KLHL1, RAP2A, CD36, PCDHA7, KIR2DL4, CCL26, EPDR1, NOL4, CSMD1, MUC5AC, NLRP2, DLGAP2, CFHR4, THRAP3, NLRP7, LMBRD1, PSG4, ZDHHC11B, TJP3, SORD, ORM2, SLC35G4, KIR2DL1, CCDC144A, MMP16, KANSL1, PCDH9, TFDP2, CAMLG, PSG6, LMF1, BCHE, MIPOL1, KRR1, TSNARE1, GALM, MORN3, CYP2A6, SSU72L2, EYS, SEMA3E, FCGR2A, PSG8, HLA-DRB1, SOX5, NCOR1, OR6J1, ATP11A, IMMP2L, ROBO2, LILRA6, KLRK1, OR4K2, FBXO28, KIR3DL1, SNRPN, TAS2R46, MUC3A, MUC5B, PCDHB8, GLIPR1, STYXL1, SMIM14, METTL16, ROBO1, CBFB, CES1, KLHDC4, ANKRD36B, USP17L2, PSG3, ZNF675, INSR, MUC22, LILRB3, CFAP46, USP17L7, SPDYE16, OR2T5, CDH18, CSH1, TPPP, ATAD3C, MAD1L1, SLC23A2, PRAMEF2, HERC2, MGAM, CLTA, SORCS1, NBPF12, ZDHHC11, SPIRE2, TAF11L14, ZBTB35, GNG7, SULT2A1, MIOX, BORCS5, DHRS4L2, TMEM132C, CYLC2, NTM, TMEM74, MAN2B2, PRAMEF1, SLC12A7, ABHD18, COL11A1, RPS9, PRORP, VWA1, DHRS4, PCDHA5, IQSEC3, PPP2R2D, UBE2R2, NDST4, PRTN3, PCDHB16, ZNF407, TUBA8, CDK10, SLC2A3, GNE, TXLNB, NXN, JARID2, SNX8, PDPR, MADCAM1, PCDH15, ERVV-1, OR13C2, PCDHA2

Column: 12859_2022_5046_MOESM6_ESM.xlsx-Supplementary_Table_17-Gene_intersection_between_human_data_sets_-_from_candidate_windows
Caption: Additional file **6**  Additional file 6: Supplementary Tables 1 - 21
Genes (466): OR6J1, PCDHA5, PMFBP1, IQSEC3, PCDHB15, MUC3A, LILRA4, FAM184A, ATAD3B, PRIM2, VWA1, TMEM114, ZNF385B, MIOX, SPIRE2, GNE, CDH18, FCGRT, LUZP2, RPS9, MUC20, DHX32, NSUN6, FBP2, OR51A7, ALKBH3, HPD, SLC22A10, OR2V2, HBA2, RAB11A, IFT27, CFHR4, PSG4, SSU72L5, TRIM7, HLA-DQB2, RAP2A, SPATA31A6, PDE11A, CES1, KLHL1, TTC34, HLA-DRB1, ABR, ADA, GOLGA8A, PSG2, DHRS4L2, CFC1, CCDC144A, RNF111, CFAP96, OR6B2, CDK11B, PSG11, ABCG8, BCHE, LONP1, METTL16, SNRPN, EIF3B, IRAK1BP1, IMMP2L, RPN1, PTPRA, CKAP2, MTO1, MYOM2, TMEM132C, TAF11L12, MRGPRX1, HERC2, EPDR1, CFAP20DC, PCDHB11, KLRK1, CHCHD4, ZNF208, PSG8, PRSS1, TSBP1, CCDC110, SLC25A18, OR14I1, CFH, CFHR3, LMF1, OR51A4, ZBTB8A, GSTA2, PRAMEF10, TMEM74, RAP1A, PRAMEF2, IRF4, FOXB2, PSG3, CRLF3, CACNA1B, HBM, ANKRD36, OR2T5, MACROD2, CCSER1, HOPX, ARFGEF1, TMEM43, SSU72L4, CYP2A6, HLA-DQA1, ZNF705D, PAK5, FBXO28, ENTPD5, KCNH7, NLRP2, GLIPR1, SEMA3E, RPS6KA2, LOC112267897, NAV3, SYNM, PLEKHA5, FCGR3A, GSTA5, MFAP2, CCZ1, PCDHB7, ATRNL1, GNG7, MAPT, PCDHB16, SPDYE16, COL11A1, ACOT1, HSPA6, CADM2, PCDHA1, DHX38, NTM, ZNF705G, OR51G2, GALM, GSTA1, ZNF140, ZNF717, APOBEC3B, CDC42BPA, PDZRN4, GSTM3, ATP11A, ARL17B, TRIM51G, USP17L2, FLG, WT1, ROBO2, CSH1, CFHR1, DMGDH, HTR5A, OR2T35, GSTM4, JARID2, OR51A2, GDAP1, NME8, EYS, LILRB3, SPATA17, TPPP, ORM2, PTH2R, GSTM2, PDXDC1, APOBEC3A, GALNT13, VPS53, ERGIC2, RFPL4A, ERBB4, MBP, HEATR4, BRINP3, ORM1, OXT, MOXD1, ZNF407, AKNA, CYP2D6, CDCA4, YWHAE, CTNNA2, LILRA6, RNASE3, HBQ1, CCZ1B, DPP10, PLAAT5, DPYD, NEUROG3, CD200R1L, MTRES1, EXT1, GPHB5, IGLL5, OR4K2, CD2AP, USP17L7, HLA-A, CFAP299, RRP7A, CDK11A, NPIPB15, PCDH9, PSG5, CFHR2, SLC2A14, CABIN1, KRR1, ACSL5, ZBTB35, KIR2DL3, LINGO2, OTOP1, C16orf46, CROCC, DIAPH3, OR2T10, DENND1B, TXLNB, TRIM5, GPC5, PLEKHB2, SFI1, MUC5B, TECTB, MAVS, ACOT7, NUTM2D, AHNAK, CYLC2, GLRB, GSTM5, PTPRD, SORCS1, ZDHHC11B, KIR2DL4, MDGA2, HBZ, DLGAP2, CLPSL1, MUC17, CATSPERD, HLA-DRB5, PRTN3, SLC35G4, HLA-DQA2, NAALADL2, RHEX, C11orf96, NDUFA10, OR13C5, PPP2R2D, PCDHA6, GNAI1, KIR3DL2, TAF11L11, CDH7, INSR, CCN5, PCDHB14, MGAM, KLHDC4, FBP1, PLCL1, TMIGD3, PDLIM3, MUC4, SGCD, HSD17B12, ERVV-1, PCDHA7, FCGR2A, ZBTB20, COMMD10, ANKRD36B, CLBA1, UBOX5, TJP3, GLDC, ARRDC5, LUC7L, SLC12A7, PSG6, GNRH2, CTNNA3, RBBP8, PCDH15, SORD, RNF4, CAP2, METTL9, MNS1, RALYL, SOX5, TUBA8, CCL26, MRPS26, HPR, SEC11A, PCDHB8, PCDHB12, CFAP107, FAM234A, CSMD1, WDSUB1, ZNF675, UBE2R2, CAMLG, GOLGA8B, PDPR, TAS2R46, ACOT4, PRAMEF18, CLTA, BTNL8, ZDHHC11, MIPOL1, H3Y1, ZNF652, HLA-C, RGS18, MADCAM1, ACOT6, PCDHB13, TFDP2, LRRIQ3, NOL4, SNX8, PCDHB6, ZNG1E, TSNARE1, OR4N4, SULT2A1, OR4M2B, TBC1D22A, NLRP7, ELP4, PVALB, NXN, MMP26, CECR2, TECRL, NUTM2B, NLGN1, SGCZ, BORCS5, ROBO1, LMBRD1, TAF11L13, SSU72L2, MAN2B2, CSMD3, DHRS4, CDK10, ATP6V1E1, GLYATL1, BCL2L13, EFCAB12, HIP1, VAV1, CBFB, THRAP3, MORN3, ACOT2, CFAP46, OR4N2, SLC22A9, SSUH2, KIR2DL1, STYXL1, NCOR1, FAM220A, PCDHA2, MUC22, CEP72, DUSP22, SLC2A3, OR4M1, PSG7, NBPF12, UGT2B10, PCDHB10, OR6B3, DPP6, TXNL4B, CNTNAP2, CNTNAP3B, PRAMEF4, MAD1L1, STPG2, ABHD18, CD36, RPH3AL, SLC23A2, NTAN1, FRAS1, INPP5A, RHOJ, KANSL1, HP, GLIS3, KIR3DL1, LILRA5, PCDHB9, TIMM22, DEFB131A, TRIM41, GSTM1, NDST4, SMIM14, HBA1, OR2T27, MMP16, ZNF888, PRAMEF12, MUC5AC, OR13C2, SLC25A33, BRD9, TAF11L14, PSG1, PPP1R42, CLPTM1L, ATAD3C, FSTL5, FEM1A, AVP, ATAD5, GRID2, PRORP, TRIM49, ANKRD55, AHNAK2, ARSB, GRIK2, PRAMEF15, RRN3, LATS1, PCDHA4, OR52E8, EGLN3, PCDHA8, PTPRN2, RAD51B, LRRC7, TNFRSF10B, PCDHA3, MGAT4C, PCDHA9, DUSP16, PRAMEF1, CELA3B, LAIR1

Column: 12859_2022_5046_MOESM6_ESM.xlsx-Supplementary_Table_17-Unnamed_3
Caption: Additional file **6**  Additional file 6: Supplementary Tables 1 - 21
Genes (466): RNASE3, GNG7, TIMM22, NAALADL2, DMGDH, PRTN3, MORN3, KLHDC4, TMEM132C, SPATA31A6, MGAM, PCDHA8, TTC34, CLTA, USP17L7, ZNF705D, PCDHB7, ACOT6, CD2AP, RPS9, CABIN1, ANKRD36B, NXN, PCDHA1, PTPRN2, NSUN6, CRLF3, HLA-DRB5, CFC1, MUC3A, RAB11A, CLPSL1, SGCD, LUZP2, KIR2DL1, SSU72L4, ZNF407, IFT27, TSNARE1, OR51G2, GLIS3, NLRP2, PCDHB15, OR51A2, ZNF705G, GLYATL1, CD36, ZNF717, HEATR4, UBE2R2, METTL9, CYP2A6, MRPS26, EYS, PLEKHA5, OR13C5, SULT2A1, PCDHB10, MOXD1, LMF1, GSTM5, PCDHB12, GSTM1, OR13C2, CACNA1B, NEUROG3, DHX38, CDCA4, CTNNA3, CCZ1B, CCDC110, GPC5, ERVV-1, C11orf96, TXLNB, NDST4, PSG7, IMMP2L, PSG1, H3Y1, GSTM4, RAD51B, PRAMEF15, ACSL5, EIF3B, KIR3DL2, ZNF140, HBA2, SOX5, CHCHD4, TMIGD3, OXT, PCDHA6, PRAMEF4, NOL4, CTNNA2, BCHE, GALM, VAV1, COL11A1, IQSEC3, NDUFA10, PRORP, OR2T35, LAIR1, PCDHB16, HBZ, BRD9, OR2T27, PSG11, TXNL4B, ERGIC2, CFH, LILRA4, IRF4, ALKBH3, TRIM41, GOLGA8B, CDK10, RPN1, MGAT4C, NTM, DHRS4, CSMD3, CEP72, GOLGA8A, ROBO1, CFAP20DC, PRAMEF10, TECTB, PLAAT5, DPP6, KIR2DL4, CFAP96, FBP1, CAMLG, EGLN3, CDK11A, UGT2B10, TAS2R14, SLC23A2, LMBRD1, GNE, MRGPRX1, RFPL4A, ACOT1, TRIM7, GLRB, ORM1, HLA-DQA2, RRP7A, ARFGEF1, ZDHHC11B, PSG5, ABCG8, SLC25A33, AHNAK2, CYP2D6, SEC11A, PCDHA2, SLC2A3, CFHR2, EPDR1, PRAMEF2, CAP2, PPP2R2D, DENND1B, OR4N2, VWA1, PRIM2, TPPP, EXT1, PCDH9, FOXB2, SPATA17, MDGA2, DHX32, PTPRD, FAM234A, PPP1R42, SLC35G4, KIR3DL1, TAF11L14, RHOJ, CDK11B, RBBP8, GSTM3, GNRH2, FCGRT, PRAMEF12, OR51A7, GSTM2, PRSS1, SMIM14, VPS53, ARRDC5, CCDC144A, HBM, ATAD3C, ARL17A, MFAP2, PLEKHB2, FCGR3A, NLGN1, TMEM74, CCN5, FBXO28, ZNF385B, MUC20, LRRIQ3, PCDH15, TRIM51G, DIAPH3, MUC17, BORCS5, LILRA6, GLDC, KIR2DL3, SEMA3E, STYXL1, ANKRD36, IGLL5, USP17L2, MMP16, PCDHB13, GSTA5, ACOT7, PLCL1, ADA, ANKRD55, DPP10, PRAMEF1, PCDHB9, PCDHB8, TJP3, MIPOL1, SPDYE16, HSPA6, CATSPERD, RHEX, DPYD, NTAN1, YWHAE, PTH2R, PDE11A, SYNM, KLHL1, OR2V2, ZNF675, HOPX, OR52E8, FEM1A, MACROD2, PCDHA3, HLA-DQA1, BCL2L13, HLA-C, HPD, OR14I1, ZNG1E, CNTNAP2, CDC42BPA, TAF11L13, SLC22A10, TAF11L11, FRAS1, CFAP107, AKNA, CCSER1, MUC5AC, KCNH7, DUSP16, FAM184A, INPP5A, MAN2B2, APOBEC3B, FAM220A, CROCC, BRINP3, ZDHHC11, TRIM49, OR4M1, RAP2A, TMEM43, GRIK2, CCZ1, LILRA5, SPIRE2, KRR1, TFDP2, TNFRSF10B, C16orf46, PCDHA5, ZNF888, OR6J1, HTR5A, ATRNL1, OR4K2, OR51A4, RNF4, RALYL, WDSUB1, KANSL1, RPH3AL, MUC5B, EFCAB12, SSUH2, DHRS4L2, PDXDC1, PMFBP1, WT1, PSG6, PDLIM3, GDAP1, SSU72L5, GPHB5, HLA-DQB2, CECR2, CFHR3, ARSB, PCDHA9, CLBA1, LONP1, CLPTM1L, CNTNAP3B, NPIPB15, PAK5, LRRC7, PTPRA, MMP26, PCDHB14, SLC25A18, PCDHB6, ATP6V1E1, MTO1, ABR, MAPT, RNF111, NAV3, AVP, SLC2A14, PDPR, METTL16, FBP2, SORD, OTOP1, ATP11A, ATAD3B, PSG3, MADCAM1, CELA3B, ROBO2, LINGO2, SGCZ, TAS2R46, SFI1, MAVS, RGS18, ACOT2, HPR, SLC22A9, MIOX, SNRPN, FSTL5, KLRK1, APOBEC3A, BTNL8, RRN3, PSG8, STPG2, LILRB3, DUSP22, HSD17B12, CDH18, GALNT13, RAP1A, GLIPR1, PCDHA4, SSU72L2, CADM2, PSG2, HIP1, PCDHA7, NUTM2D, GNAI1, SNX8, OR2T5, OR6B2, CD200R1L, CFAP46, ZBTB8A, MTRES1, CDH7, DLGAP2, PVALB, LOC112267897, ABHD18, HERC2, CBFB, NBPF12, MYOM2, OR4M2B, HBQ1, DEFB131A, JARID2, ELP4, NUTM2B, HP, MAD1L1, TECRL, GSTA1, MUC4, CYLC2, PDZRN4, PSG4, MBP, ATAD5, LUC7L, TSBP1, MUC22, FCGR2A, GSTA2, CES1, SLC12A7, COMMD10, FLG, OR2T10, HLA-DRB1, ACOT4, ZBTB35, NLRP7, OR4N4, GRID2, ERBB4, ZBTB20, INSR, CFHR4, MNS1, UBOX5, AHNAK, NME8, CKAP2, HLA-A, ORM2, CFAP299, LATS1, ENTPD5, CSH1, CSMD1, CCL26, NCOR1, RPS6KA2, TUBA8, IRAK1BP1, TAF11L12, THRAP3, ZNF652, TMEM114, CFHR1, TRIM5, PCDHB11, SORCS1, OR6B3, TBC1D22A, PRAMEF18, ZNF208

Column: 12859_2022_5046_MOESM6_ESM.xlsx-Supplementary_Table_20-Unnamed_1
Caption: Additional file **6**  Additional file 6: Supplementary Tables 1 - 21
Genes (451): GZMM, PHF21B, MAPK15, RAP1GAP2, TUBGCP5, FXYD5, SAT2, MKRN1, SCP2, LTBR, TULP4, ZSWIM4, PAFAH1B1, RUFY3, ACOT4, SLC39A13, NUCB1, LILRA4, ZNF789, PLIN3, HBA1, CDC34, AACS, WDR83, PTPRS, HMGCL, CCDC62, ADGRD1, SUZ12, COMMD6, BRICD5, ZNF398, GRB2, ASGR2, RPTOR, TAB1, NACC2, ROR2, NARF, CNNM3, HCN2, ZC3HAV1, MOB3A, SCGB3A1, SHD, SPOUT1, ENTPD5, SPG7, DDX39A, WDR38, TSKS, NOP53, GAK, FAM78A, TAOK3, MAP4K2, RABEPK, ZKSCAN5, RAB43, TMEM87B, PDE4C, FXYD7, LDLR, ZNF846, ORAI2, IL12RB1, NRROS, PKP3, BLTP2, NPEPPS, SERPING1, DNM2, TFCP2, HMG20B, NXF1, VMP1, TBC1D13, UBE2G1, HDGF, UQCC1, TRAPPC8, TFRC, POLR3GL, NXN, LARS1, AAK1, ZSCAN10, TLE6, PLEKHA4, SUMF2, RNFT2, FXN, TICAM1, TAF8, CCDC33, UTS2R, SMYD4, FBH1, DDX50, TM4SF19, ZMYM6, BLVRB, HSPA5, EEF2, IRGQ, HSD17B14, SHBG, RHOT1, AQP10, MAP2K3, TRNAU1AP, PPIA, ARIH2, DPPA4, WDR83OS, NCAPD3, GABARAPL1, FBXL12, ANO9, SLC66A2, MEIOC, SNX15, RPGRIP1, FCGRT, RHPN2, EPS8L2, MERTK, RPL13, MUC4, ZNF567, CDH3, ZBTB46, UNK, RELB, MOK, TRPM4, PPL, WSCD1, OTUB1, MBD3, TRIM61, CDH15, SPNS3, AGTRAP, NMNAT1, CLPP, MISP, KIAA1671, CREB3L3, GABPB2, AGAP2, ZNF562, CDK12, SLC5A5, ACBD5, SERPINF2, YJU2, OS9, PHLDB3, ITSN1, MS4A7, ZNF565, GFPT2, ZNF8, PFAS, RCC1, FAM227A, DHX16, EIF4H, MYBL2, ZC3H18, SLC30A6, RPL35, MRPL24, LRG1, BPIFA1, KIF3C, AK6, MXRA8, SEMA6B, NDC80, KIF5C, ZNF280B, EIF3A, TBCE, UPK1A, RCOR1, EFCAB5, IL17D, ZNF589, EHD2, DHPS, FANCA, ABCC2, NOSIP, PKNOX1, TALDO1, PMS2, NF2, AP2A2, ARHGAP8, ZNF28, FSCN2, ATP6V0A4, MATK, ABCC10, CARM1, HIP1, ATP6V1E1, PDSS2, KIF1C, LAT2, NCR1, TCF25, CLN3, FOXJ2, METTL16, PHKG1, ZNF169, PLIN5, ASPSCR1, DPH7, EPS15L1, SLC1A6, POR, MACF1, CIDEC, PALM3, CASKIN1, CENATAC, SPC24, MIER2, SLC39A11, RRP7A, NEU4, EYA2, MASTL, PELO, ZNF677, VPS51, QTGAL, UBE2V2, STX8, TRUB2, WDR5, SLC52A1, ISOC2, UCHL3, LMAN2L, POC5, UBE2D2, USP18, SACK1H, ZNF605, NSRP1, ZNF280A, WDR18, MLST8, OOEP, UBAC1, GATD3, NIPAL3, ATCAY, FBXW12, MED7, TUFM, VAV1, CNST, ADAMTS7, KISS1R, SHC2, IL27RA, ABHD17A, ACTG1, BABAM1, SF1, CERCAM, FAM178B, FLT4, PALB2, PCGF6, SERPINF1, SLC38A10, ZNF217, DHX34, SEMA6C, TCN2, NR4A1, MORF4L1, USHBP1, TSSC4, ZNF708, DOCK6, CCND3, KANK2, DNAAF4, ZNF669, PRXL2C, ZNF544, TTF1, STK10, NOM1, C5AR2, IGSF23, SNRNP70, DPY19L2, YEATS2, TMEM230, NANOG, SPRING1, TNXB, ZNF506, USP48, PIP5K1A, FOXM1, TMPRSS9, ZNF140, ANKRD34A, TMEM120B, NLRP7, MADCAM1, ZNF440, AS3MT, DAPK3, CD81, MSH2, RRP12, GRAMD4, FBXW9, PHF1, ZNF425, VPS53, ADAD2, MED22, MYH9, TRPV3, IFT52, ASXL2, RNF223, CALR3, APOC4, ASH2L, HGS, ENPP3, RAB11FIP3, AK8, HBQ1, GON4L, SIPA1L3, SNRPA, ZNF256, PCDH15, EXOSC1, RBPJL, ABCG8, CLHC1, ZNF787, CROCC, TRAK1, MSTO1, LRWD1, RNF135, ARHGAP19, TJP3, SLC25A10, ETHE1, TEX52, UBE2I, MATN4, SLC9D1, PTDSS2, ARL2, GLT1D1, SLC43A2, CTC1, RSKR, NUP155, FITM2, FUCA1, RASA3, DECR2, ZNF555, TSPEAR, LMNB2, STX5, GIPC3, ZNF205, GAS6, IFT88, ADGRE5, MCF2L, CD70, ZNF556, ZNF579, GNA15, E2F2, LMF1, C1orf167, CFAP52, PIGL, PSMC3, MRPL21, PEBP1, VPS72, DHDH, ABCF1, RHBDL3, DNAJB1, ETV2, ABCG5, KYAT1, ARHGEF10, KRTAP10-8, ABR, FANCD2, AGBL2, DNMT1, LAIR1, MYOM3, SUCLA2, SLC25A18, RIPOR3, TXNRD2, ATP1B2, SLC33A1, COQ4, SPAST, ANKRD9, SIRT6, NGEF, LIX1L, LZIC, PTPRH, RPH3AL, PXMP4, PGAM1, MED1, NASP, METAP1D, ZMYND19, SRCAP, NKAIN2, RUVBL2, PRR12, GYS1, SPTBN4, TAF1C, ITPKC, CYP11A1, ZNF575, ITPR3
